Source: Rummagene, which extracts columns of genes from supplementary tables. Genes are given as human symbols even where the study used another organism, and not in the table's order.

Genes (99): PRR13 UQCR10 NHERF1 SPON2 S1PR5 BIN2 CEP78 NKG7 GZMM ABI3 HLA-E IL2RB GZMH GIMAP7 FCGR3A PFN1 SDF2L1 EVL PPP1CA GTF3C1 CCND3 PRF1 SH3BP5 P4HB SELL SPN SERPINB1 CIB1 SERPINB9 CYBA AKR1C3 ARPC1B PYHIN1 LIMD2 CD52 MYL12A CAP1 FGFBP2 ACTG1 LAIR2 TLE5 FCRL6 CORO1A B2M C1orf162 TXNIP GZMB PDIA3 GPSM3 MGAT4A BPGM ZAP70 KLRD1 PRSS23 HLA-C PLAAT4 PLEK PMAIP1 IGFBP7 TTC38 MANF RAP1B NDUFB2 ICAM2 SFT2D1 GNLY FGR CLIC3 XBP1 ATP6V0E1 ACTB TBX21 RAC2 MYDGF CD47 HSPA6 KLF3 PLAC8 ARPC2 PSMB9 ADGRG1 PPIB CALR DOK2 LYAR PSME2 EFHD2 HDDC2 KLRG1 CYRIB C12orf75 MT2A PPP1R18 ITGB2 PTPN4 RASGRP2 PTPN6 PXN KLRF1
Column: mmc3.xlsx-Sheet1-Unnamed_6
Caption: were derived from the published data of Milner et al.27 (see gene list in **Table S2**)  Table S2. Gene list used to calculate scores

Genes (95): CARD19 ZFP36L1 DUSP1 SPRY2 JAML EGR2 PBXIP1 KLF10 JUNB NR4A2 TAGLN2 DUSP10 KLRC1 ANKRD28 FXYD5 FOS HLA-DRA CXCR6 REL FOSB PLP2 EZR TUBA1A TSC22D3 NR4A1 CD44 XCL2 SH2D1A GZMK TNFSF14 VIM AHNAK ITM2A LTB CD96 MT-ND1 BIRC3 DUSP4 ITM2C UBC ZNF331 DUSP2 YPEL5 TNFRSF18 HLA-DQB1 JUND ATP2B1 EML4 TENT5C MCL1 AREG ZFP36 GADD45B RGCC ZFP36L2 CAPG KLF6 PDE4B PPP1R15A PIK3R1 MT-ND2 CSF2 CRIP2 CSRNP1 MT-CYB ANXA1 CRTAM IFNG NAMPT BTG1 CDKN1A MPZL3 PIM3 COTL1 HLA-DRB1 RGS1 CCL3L1 FTH1 WHRN S100A10 XCL1 PHLDA1 GADD45G SPRY1 SLC2A3 SRGN NFKBIA CXCR4 GPR183 BTG2 TUBA4A KRT86 LMNA MYC LGALS1
Column: mmc3.xlsx-Sheet1-Unnamed_7
Caption: were derived from the published data of Milner et al.27 (see gene list in **Table S2**)  Table S2. Gene list used to calculate scores

Paper: PMC10783803
